Paper: PMC12346062
Source: Rummagene, which extracts columns of genes from supplementary tables. Genes are given as human symbols even where the study used another organism, and not in the table's order.

Column: mmc2.xlsx-Table_S1-Unnamed_2
Genes (326): SDHB EPS15 VPS39 ABCD3 MTERF3 SF3B2 CD2BP2 STIM1 SLC12A4 S100A10 MYO18A RPS26 TIGAR DDX49 TMUB2 NME3 DPP3 U2SURP ARCN1 WFS1 AURKB IDI1 SURF6 SLC26A2 ANXA6 TNFSF9 FDX2 MRPL55 ATP5PD AHCTF1 NANS ALDH9A1 EMILIN1 S100A13 SMYD5 CYP51A1 BASP1 MYADM HSPA4L GNL3 NUP54 ERLEC1 GLA CIRBP MICAL1 SPTBN1 MDH1 CCDC59 SMC1A PPP6R1 GGT1 DVL1 RIOK2 KCTD14 YME1L1 EDIL3 OSBPL5 H1-0 PRPF4 PTX3 CHN1 HMGA1 PLAA RBM19 ATP6V1B2 RFPL4B UBE3A YAE1 ZCCHC9 MRPL18 CD47 HNRNPDL YIPF5 MRPL50 SARS2 STS SLC25A20 ANXA11 AAAS CMBL RPL4 H2BC26 CDC20 CNTNAP1 CLN5 RRP36 PPP4R1 CTBP2 TDRKH CLPX HSD17B4 MMGT1 EIF3E NOL10 ARFIP2 MRPS18A CSK CALR HNRNPH1 PHLDB2 BIN1 SNRNP200 ULBP2 UXS1 ATP6V1G1 MRPL14 ATM SOD2 INPPL1 TUBGCP2 MAP1S RBM28 RAB27A SEPTIN9 SHCBP1 LUC7L2 SLC29A3 RAMAC G3BP2 NCAPG2 SPAG9 KIF11 MFF CNPY4 GTF2H2C IST1 GFPT2 SUN1 TAP2 FBXL20 MRPL41 GBP1 LDAF1 AP1G1 ACBD3 B3GAT3 TIMELESS PMM1 POFUT4 TDP1 PPP3CB ERAP2 PALMD AAK1 CMAS MGST3 DNM1L EPN2 DNASE1L1 SEC22B ZNF706 PTER UTP25 SERPINB6 P3H1 GLRX DBI SMAD5 SCD5 STRBP NNMT SCAMP2 ACOX3 BMS1 RAB27B FBXL12 NRP1 EIF3D SAE1 CAV1 SWAP70 GDF15 EPB41L1 NOM1 PYGB ZFYVE1 RECQL RBBP7 RAB6A EIF3G DHCR24 NOC4L HLA-B PTPN1 RFC2 YRDC GAPVD1 SPCS2 SSR4 RAB8B INF2 PUS7 ACSF2 TSR2 PRR11 LPCAT1 ADAMTS4 BPGM ERGIC1 GPATCH4 ACLY RPL21 RPL36 ABHD12 PAF1 MRPL19 MASTL VPS18 NOA1 ARMC6 GBA1 GTF3C5 GNB2 NEU1 TIMP1 HNRNPD ABHD14B DDX54 SERPINB1 TUT1 TBC1D10A RBM47 NSDHL NONO TRIM3 AACS ZDHHC18 RPL34 NSD2 DDT DDX27 DHX34 ACBD5 RSL1D1 OAS1 IL18 TAF12 NABP1 PLD3 MRPL2 RPL26 NOL12 RCC1L MAK16 POLR2C CD44 RPS27 DUSP3 TANC1 TRIM36 H2AC11 SASS6 GNAQ COA3 DDX47 RALB COPA FBN1 CLU PLD1 CYCS UQCC3 RRP12 CRABP2 TUBGCP3 ATXN7L3B GADD45GIP1 LSM6 PRPF6 THUMPD1 DDX28 ABHD4 FAM111A CLSTN1 NUP160 MAVS PRPF8 NDC1 PDCD4 TCERG1 CA9 UBE2C CCND1 GNG12 CHEK1 EIF4B GLUD1 KATNAL1 SDHA PRPF40A NSUN5 CUX1 OAT TUBB2A TMEM214 GSTK1 ALDH7A1 CORO1A XRCC1 MRPL3 ACSS2 CCDC86 POLR3G CTCF SPTAN1 DHRS9 COPB2 HACD3 CD109 EIF4A1 DDAH1 ARMCX3 UBE2T AXL DENND2B HNRNPF WDR70 RYBP MCAM PPME1 MRPL17 EIF4G2 LSM4 NELFE BCL2L13 CHD1L

Column: mmc2.xlsx-Table_S1-Unnamed_4
Genes (325): MRPL11 EIF2AK2 MTA1 POR NMNAT1 NUP93 RPL28 HEATR6 FUBP1 PPP1CB SULT1A1 RANGAP1 RAD23A ABCB10 CCT4 ITGA6 PRDX5 GPATCH8 STAT3 IMPDH2 CD82 CAPN1 TYMS EFTUD2 BYSL CLUH RBMXL1 CAMKK1 ELMO2 MAP2K1 SEC31A TSEN34 STAT1 TVP23B UNG SUGP1 HSPB8 MORC2 PPP1R13L ARL6IP5 CELF1 MOV10 CSTA FPGS MRPL35 HKDC1 LRRC15 INPP5K CYRIA PYGM ATP6V1C1 CDK1 SMPD1 DIS3L2 BAG6 XIAP COPB1 SLC25A16 CCNB1 HLA-A SLFN5 G3BP1 MBOAT7 PCBP2 COPG2 SLC25A4 TMEM245 UBASH3B QKI SMS ANLN PML P4HA1 RSU1 RPL13 SYNCRIP DDX5 MAP1LC3B HIRIP3 PRPF31 DKC1 PABPN1 PLOD2 NQO2 VAT1 ACSL5 MAD2L1 TRMT1L MYO1E PPIP5K2 RBM27 LUZP1 CAP2 ZZEF1 RETREG2 RPS5 TIMM10 MVB12A COPG1 SF3A3 TIMM8B HS2ST1 KIF23 CHKA CCDC137 SSU72 ARHGAP1 PBDC1 E2F4 USO1 ZNF114 SRP54 EPS8L2 VPS36 STAG2 WDR26 SF1 GFPT1 KIF4A COL4A1 MTREX CENPM RACGAP1 TBC1D4 RARS1 ESCO2 GGCT RRS1 AFG3L2 PM20D2 MRPL13 KLHDC10 COL6A3 CNOT3 ORC6 HMOX2 UGP2 CPT2 LPCAT3 SRSF7 MRPS5 ARHGDIA NUP35 PTRH2 DUT MACF1 RTF2 IDH3A SDC2 MRPL15 MRPL12 CDC123 EEF1A1 COMMD6 ATG4B KDM3A DIMT1 KIAA1217 BCAR3 PAPOLA GPC1 CAPN2 MEAF6 LARP1 GSTM3 KIFC1 WDR45 HAUS1 SNX17 NUSAP1 RPL24 EZR MRPL43 MYL6B ATP6V0A1 LIG1 RXRB NSF CUTC SRSF5 SFSWAP PCYOX1L MON1B AURKAIP1 SEC61A1 MCMBP SERPINE2 LMNB2 NCAPD2 MAPRE3 ATP6V1A CIT GDPD3 TSPYL1 PLXNB2 HMBS NOP9 CUL4B AKR7A2 RPL23 GNE DDX56 TRIP13 MTERF1 PABPC1 ENG RAB30 RPS19BP1 CLIC3 RBFOX2 EXOSC5 MRPS7 SHCBP1 ATP6V0A2 SEC11C ACAA1 CERT1 CKAP2 ATPAF2 MRPL39 WDR89 TOR1B OPTN GK DCAF13 RPL7A DDX23 PTGES MXRA8 EEF2 STC1 PCYOX1 GTF2I UBE2J2 SF3A1 TRAF2 CBR3 RPL13A POLM PTGR1 EIF4H SPTLC3 EIF3K TACC3 UBE4A TOM1 DHFR NCAPH RRN3 STING1 PEX11B DCXR RPL22L1 RNF220 LGALS3BP TPX2 LETMD1 THAP11 MGME1 PNPLA6 MAT2A LGALS3 MYLK SMU1 RBKS PDP1 WDR46 ABR KDM2A PDPR SEPTIN10 LOX AFAP1 IDH2 INCENP RBM26 RPL27A SQOR NUP153 RTN4IP1 MRPL30 STK10 RAB11FIP5 AAMP APOBEC3B ETFDH FBLIM1 SMC4 ZC3H13 CUL7 PRC1 TOR1AIP2 TUBG1 ARIH1 FRG1 MRPS2 H2BC12 SART1 SFT2D3 ITM2C ECHS1 CRNKL1 NOB1 PRPF18 CAMK1D DHPS PAPSS2 GFER PARP1 EMC7 SLC38A5 PDCL ILK DNMT1 RIC8A RPL7 RPL30 BUD23 SKP2 SEC24C SEC23A NCDN OSBP2 KPNA2 UCKL1

Column: mmc2.xlsx-Table_S1-Unnamed_6
Genes (325): IFIT3 C5orf15 RNF20 ACYP1 OVCA2 TERF2 CPA4 PDE5A PALM2AKAP2 ANLN CCDC9 PTK7 ME1 PCBP2 HNRNPR ECD MFN1 AASDHPPT ATP6V1E1 KTN1 SLC2A1 ERO1A RPL27 UBA2 ZNF593 ALYREF MAP1A ACAD8 GNA12 CKAP4 CDK7 PSMB9 L2HGDH RETSAT CASP10 C1QTNF6 RPS19 SPC24 CTSD KDELR3 STT3B HEXIM1 ESPL1 EEF1B2 AURKB MANF RPS15 SLC25A25 AKR1C1 TMEM175 FBH1 C11orf68 NOL7 TRUB1 UTP14A YJU2 LMNB1 DPH2 SERPINB5 RPIA HSPA4L DCAF1 AARS2 YTHDC2 SHROOM3 FRA10AC1 TRAPPC4 HELLS GIGYF2 SNAP23 ERRFI1 UBE2D1 CBX3 MYO1C CES2 CCNB1 CNOT2 LSS CTR9 DDX20 NUP214 HM13 NFKB1 SLC25A1 EZH2 LMCD1 GPKOW RPL11 SLC9A1 PRPF3 PLEKHO2 LMO7 DDX42 RAB9A MMUT UPF3B PACSIN2 CCZ1 EIF3I MTARC2 YES1 NACA KCNH1 RPL31 ITGA6 H1-10 PPIL2 NLE1 POLD2 NUMA1 CLSPN RPL7L1 MTHFD1L BPNT1 EARS2 MRPL38 GRAMD2B PGM2L1 RAB11FIP5 MBNL1 DNA2 NUP88 CTSC GNG10 CSF2RA PEDS1 MAGED1 TCIRG1 TRMT112 RPRD1A RFC4 DOP1B CDK2 POLR2A WDR76 NOP14 HELZ2 BDH1 RPS14 GNE DAAM1 COX4I1 UBL5 NAGK ERAL1 STARD3NL PRIM1 SPPL2B GNPDA2 IMPA1 TPR TOP2A PGM3 RPL6 USP3 LAMB2 HLA-B TRAM1 RPLP0 CLNS1A EPS8L2 APOL2 MTA3 ELAC2 H1-2 GTSE1 SELENBP1 ANKS3 IFI44 CTU2 CPSF3 UHRF1 PARP14 EIF3F ASS1 VIPAS39 SLBP TMEM65 DNAJC7 DDX17 HSP90AB1 SMTN FDFT1 NDRG1 MSH6 MACF1 DYNC2I2 PLXNA2 NHP2 CHERP MCM5 RRM2 PC POLR2I NAA50 UBR4 IRAK2 VPS37A CTNNAL1 EIF4E ALG1 RAP1GDS1 FGD4 TXNRD1 BZW1 ANP32B ALAD ITGAV NIBAN2 ATXN10 ZCCHC8 ACADSB ATP2B4 RAVER1 DAB2 AKAP13 NPC1 ASL CMAS P4HB PSME3IP1 HSD17B7 RASA3 NRG1 ISG15 HADHB DBT TST CDIPT SNAP29 NCBP1 SEC24A FDXR THUMPD3 RRBP1 PLXNA1 RXRA CAVIN2 MYBBP1A SUPT6H MSH2 RPL10A GLB1 RACK1 RRAS POLRMT NOSIP DNAAF5 COL4A2 ERCC5 POLG POLR2B TK1 PRDX6 CLTC ABCE1 MFAP1 NSMCE2 VPS51 SMARCC2 CYB561A3 PDIA5 MRPL51 GMEB2 CHAF1B BAZ1B QPRT IGFBP7 MAP1B MORF4L2 HMGCL YPEL5 FAT3 RPL5 UBA7 MAP7D3 MRPL16 LIMA1 TXNL4A NARS1 SIPA1L1 RBM12 PDIA4 TCAF1 TSR1 RBL1 EWSR1 SRI CDR2L ANXA8L1 PLS3 RNF214 DDB2 BLVRB ELK3 RPL3 HNRNPUL1 GMPR2 CHMP2A ARHGEF6 JMJD1C GTF2F2 NUP37 EIF4A3 NCEH1 XRN2 AURKA METTL2B UTRN NPC1L1 OSCP1 HMMR DDX18 CAVIN1 IPO11 TTC4 ANXA8 TECR TCEA1 IKBIP TRUB2 GALNT2 DNAJB11 DAD1 MTR

Column: mmc2.xlsx-Table_S1-Unnamed_8
Genes (325): HADHA CRTAP ADA CRIP2 AEBP2 AP1S2 CCDC32 GNAI1 KIF11 SERPINH1 TAP1 GSTM2 RBM39 SERPINE1 SGTB IVNS1ABP KIF14 MRPL23 LTV1 ALDH6A1 CDC73 ULK1 NAT1 MRPL9 LMAN1 GLS TTC9C PAK1IP1 SSNA1 FIBP EIF3C NCOR1 TFDP1 SLC38A10 TUBB3 FRMD8 TACC3 MAST3 SLC4A7 DCBLD2 WDR47 KIF2C RPL18A NCOR2 TRPV2 CHLSN ANKFY1 SMARCD2 DPY19L1 TCOF1 CD70 KYNU MSH3 BOD1L1 RBM17 PDCD2 TEX10 FAM177A1 PYROXD1 RAD21 ADAR MISP CCAR2 GRSF1 USP11 ECI2 RPL29 HEG1 CRAT SYNGR1 DNAJC3 STBD1 DMXL2 LAMTOR5 NHLRC2 WDR44 CKAP2 C8orf33 FDPS DHRS2 ATG9A MPDZ AASDH RP2 NFKB2 HCCS NT5C2 NUP188 ARL6IP4 LSM14A RPS16 BLVRA DDX24 PXN MFGE8 MORF4L1 RPN1 PCBP1 FAM204A ECM1 STUB1 PLAA DPH6 SERPINB8 ARFGAP2 ITGA1 MRPL49 AIFM1 P3H2 NIFK SNRPD2 SYNPO CKAP5 PUF60 TAB1 MINDY3 MTMR2 STXBP2 MCM10 OGDH HSPA12A NDUFAF7 SUPT5H SMG1 NUCB1 MKI67 NUDCD3 RPS8 UBE2K WDR26 KDELR3 ICAM1 TCP1 TBL1XR1 GNE PDXDC1 CUL3 NPEPPS SEPTIN11 FAM120B YBX1 THNSL1 CAMK1 PKP4 DCAF8 TPT1 FASTKD2 SLC31A1 CEP55 TSC22D1 DAP3 WDR74 CDKAL1 CLPTM1 UTP20 PUM3 USP1 MCM6 EDEM3 H3-3A FHL1 RPL14 LGALSL CENPF PUS1 LATS1 EDF1 HACD2 BST2 SACM1L IGSF8 DDX46 PSMD14 RPL10 BAK1 H4C1 KAT2A MED27 ACP5 CASP1 ABT1 EPB41L1 QDPR WDR5 MAGED2 NIPSNAP3A CHMP2B NDUFB8 MCM3 CUL4A RIN1 STEEP1 ANXA4 SET ALMS1 NOP53 SRRT CSRP2 GSTT2 PLAT SARM1 BAG3 SNRPB STK17A RPP30 COQ8A GSR TAF7 NUP50 BRAP CCPG1 SMTN TMEM258 NRBP1 MMP2 ME2 UBASH3A FDXR HAT1 SUFU SLC2A3 AP3B1 BUB3 FIRRM P4HA2 UPF1 DNAJC1 UGDH HUS1 GALNS C5orf22 TAX1BP1 BTF3 SYMPK VPS37C LACTB HGH1 MRPL37 LCMT1 RUFY1 FBXO30 GTF2F1 PDHX ZFYVE16 CEMIP2 PCNA GTPBP8 MRPL1 TARDBP VASP FARSA CKLF NELFCD ETS1 MMAB FLNB KIAA2013 ECT2 HMGN1 MON2 TNPO1 MCM7 ANKRD50 DPP9 GTF2A2 COA6 LANCL1 DHCR7 SLC25A19 TK1 TNFAIP2 PCOLCE ARPP19 UBXN1 UBE3C NUDT14 OAS3 SAMD9 ANKRD17 SNU13 DTWD1 CUL4B FKBP1A HAPLN1 MDP1 DOCK7 PRRC1 GTPBP10 MYO6 FAM120A OGFRL1 ID1 SUGT1 GHDC RPA1 RBM15 RTN3 TM9SF4 EIF1AD CSDE1 CDK1 SH3KBP1 PRAF2 TOX4 SMC3 MRPL52 TREX1 MCU PPP4C CPA1 STAT6 NAA10 RANBP2 NNT CDK4 UROD HLA-A UGGT1 UHRF2 IPO4 SLX9 PAFAH1B1 CYB5R1 CPSF2 TUBB6
